Paper: PMC4905437
Gene lists read by software from the paper's tables and supplementary files (Rummagene). Names were converted to human gene symbols, whatever the organism studied; row order is not kept.

Column: oncotarget-07-10765-s002.xlsx-beta-values-gene_name
Caption: revealed 764 hypo- and 1,369 hypermethylated CpGs in DKC (adjusted P value < 0.05; **Supplemental Table 1**)
Genes (1440): GRB2, HSD17B8, ELK3, TWF2, KCNQ1, TAPBP, TPPP, CYTH1, HYAL3, BRD8, TOLLIP, MPV17L, CHRNA7, STAB2, LYSMD1, UBE2V2, FAM25A, DDX23, ARHGAP22, BCORL1, ISX, TUBB4B, DAPK3, GRTP1, AMPD2, SLC9A7, AK5, CDH23, FAM13B, BOD1, CLIP2, SERBP1, KLHL35, SEC63, ZEB2, GLI2, CBFB, MYH9, PABPN1, IP6K2, MSI2, HCRTR2, H6PD, TUBGCP3, ACP6, PREP, REXO2, OTX1, IGHMBP2, CATSPER3, SH3RF3, ZNRF3, LDB1, JAK1, USP34, NR2C2, IKZF3, FKBP8, RASL10B, ANKRD36B, RRP1, SIDT2, PARP12, RAB22A, ESRRA, OVGP1, ALKBH4, ATG4C, ARF6, DLC1, NUP43, CD300LG, DNMBP, ZNF19, SPATS2L, AKR1E2, ZNF281, RAB11FIP1, FOXO3, PELI2, ZNF140, SMPD3, ICOS, UBE2E1, STK32C, NUDT22, PCOLCE, PKIB, MTURN, SSBP4, XKR4, TFDP3, SPRED2, RANBP9, IGF2BP3, PDE2A, ARF4, PACS2, CES3, MBTD1, DOCK8, CIROZ, NUDCD1, GPR37L1, MTPN, TBC1D9, ADARB2, RPL35, P4HA1, ATP2A1, DYSF, CMKLR2, SPHK1, MTG1, ARID1A, HOXD1, ARF1, CSHL1, ZNF358, PLVAP, TNS2, HOXC4, ZBTB4, ENGASE, KCNT1, TOR1AIP2, PAPOLB, VPS45, WFDC3, SYNJ2, MANEA, PPFIBP2, COQ6, CYP2U1, ATF3, FBXO38, ROBO2, CAMK1D, SSR1, TGFBR1, TSTD2, SEZ6, ARHGAP23, SENP6, DGKD, ZNF550, SPATA20, MKI67, CREM, PCDH10, RFC3, RPL3, KRABD3, SULT2B1, EEF1B2, BTBD2, NRP2, ZNF799, TLCD4, ITPR3, DAG1, ADCY9, RBFA, CAMK2N1, TSNARE1, ITM2C, SUPT3H, LZTFL1, LYST, ABCF1, RAB11FIP3, KCNQ2, ANXA11, IPO11, RBM17, BCL11B, NRXN1, SWI5, HSD17B4, TLR9, GNG7, RAP2A, SLC12A4, TERF2IP, LIMS2, FMNL1, ZNF425, TBX1, DNAJA3, TMEM139, NSMCE3, MFSD2B, IL19, CD44, KLC4, MVB12A, B3GNT3, LTB, GATA2, DOCK5, ANGPT2, XRRA1, SYTL3, USP16, RCAN1, UCN3, CALM3, SESN1, PCDH11Y, DENND2C, GBP5, CD84, INPP4A, NCAPH2, PLEKHO2, CYFIP2, FANK1, IGF2R, PTPRS, OTX2, RGMB, AGFG2, ZNF367, PLEKHG4B, SLC7A8, ERC1, KDM5D, RYR1, COXFA4L3, HFM1, MTNAP1, ATF1, AP1B1, H1-10, PPP2CA, SMAD3, SMTN, SLAMF6, AKT3, NKX6-2, PITX3, BTBD7, LETM1, TLE4, HSD17B11, RGS20, SLC25A3, VPS37C, POC5, IGSF9, HSP90AA1, REPS2, RIMKLB, COL11A2, KIAA0513, CELA3A, TACC2, CRTAC1, BRINP2, ICA1L, AAMDC, ADCY7, CD6, GAB4, AGRN, LGI1, LSM14B, IGFBP7, LONRF3, NACAD, LGR6, OR6X1, YAP1, YIPF3, LGI3, DOK6, STRBP, RWDD2A, PTPRG, SFN, METRNL, RBP4, P2RY2, VIRMA, SLC10A7, TSR2, PCDH9, ZDHHC18, TRAPPC6B, SOCS3, NUCLEOLIN, SMUG1, MARS2, TMPO, EIF1AD, ZNF354A, RTN2, SNAPC2, DYNLT3, BNIP2, NICN1, GLYR1, SLITRK2, WNT3A, WHR1, KCNT2, BAZ2B, ESYT2, TBL1XR1, ASIC4, TPRG1L, SLC39A14, CAPZB, SLC35F6, RPS4Y2, CA10, CARS1, POMGNT2, RECK, RABL6, CBX1, UBTF, EIPR1, ZNF432, FBXO2, IQSEC3, DZIP3, GAD2, PCBD2, NXN, FAH, INCA1, GAREM2, CREBRF, TFDP1, CRLS1, SKIDA1, ETHE1, METTL16, PPP1R8, ZNF195, FUT6, ROBO3, C18orf21, SPATA2, GREB1, WNK2, ALDH3A2, UST, SPRY4, CIITA, HECTD4, GNL3L, NIBAN2, C19orf53, SLC44A5, ST6GALNAC5, SLCO1B3, HEXIM2, SPAG5, LYPLA2, SPECC1, UEVLD, TMSB15B, AGA, STT3B, HS6ST2, EHMT2, PRDM4, WAC, TFF3, EIF1, KLHDC9, LEO1, RBMX, CLASP1, RBPMS, TBX10, TIAM2, RAB40AL, IFT38, DIRAS3, COL6A1, KTN1, BLOC1S3, ABCD3, PIGN, FOXK1, LDHB, SYAP1, FZD2, RSBN1L, LYSMD2, PDF, NDUFA10, HJURP, RCOR2, PTK2B, DNA2, CHRM3, KCND2, BIN1, RNF113B, ZNHIT3, CA1, ENO2, CDKN1A, PRAM1, RTN3, PTPRN2, VWA2, ETFRF1, OR2A12, TMOD1, PLXND1, CHFR, CPT1A, MPRIP, BTN2A1, CELSR1, SUCLG2, UBE2D1, WNT5B, VPS26C, SHISA3, SRRM3, PEX6, RHOV, JPT1, RRAGC, COX10, LRRC42, SLC39A1, PSMA4, FEZF2, TMEM158, ARG2, ESCO1, H2AC17, SCNN1G, GABBR1, KREMEN1, UQCRQ, ARMC8, TBL1Y, TYSND1, CEP112, MADD, JAKMIP3, RNF185, TMEM243, ZBTB7B, FTL, UQCR10, IGFBPL1, MAOA, DTNBP1, SLC6A19, LRRC23, MICAL3, GFI1, KXD1, GNA12, FXR2, CMPK2, CGN, LRRC66, PDE7A, PSMD2, ANXA2R, DDA1, NDUFA1, FUT4, CIDEA, MYO15A, LAMA4, FAT4, SLC25A24, SPATC1L, TNFAIP8, TMEM80, ADH5, SGCB, PPT2, ATF2, SLC10A4, CCR3, TMEM233, CCSAP, AKT1, PLD4, IGF2BP1, HERPUD1, KLF1, IER3IP1, TBC1D8, URM1, BICC1, ARFGAP2, CARD11, EPC2, SYP, TM4SF5, ARRDC2, AMELY, ARMH4, RAC1, PHLDB1, MFAP4, TTLL1, ARHGEF7, WSCD1, NBN, SPNS2, NCOA4, FAM8A1, RUNX2, PLAG1, SPPL2A, TCTN3, IER5, NRN1L, TRIOBP, JAG2, TULP3, VPS37D, DUT, POLR1D, NFYA, EPHB1, TBX4, ZNF562, SV2A, SACK1C, ERICH4, RPS6KA2, ZNF12, LCMT1, INSL3, EXOC3L2, PEX11G, PRTFDC1, IL13RA1, ROBO4, NAGK, UBE2D3, RGMA, PODXL2, TSHZ3, PPIL1, COL15A1, DDX27, ZNF202, UGT1A10, RET, IRF7, ALB, DEK, ZNF521, RBM38, USP49, APEX2, HCST, PCGF6, RING1, ERCC1, ADO, LRFN5, SOX12, FGF11, VPS25, CCNI, ADRA2C, NDRG3, GABPB1, RUFY1, INTS9, SVEP1, DLG2, H2AJ, TSLIG3C, GADD45A, CCNA1, ADAMTS10, PRIMPOL, MAS1L, GRM8, APOLD1, IL12RB2, DOCK1, SMPD1, LAX1, MRPS34, PPP1R3F, RSPH10B, MASP2, MRPS9, SZRD1, SYT1, PSMA3, CAMK2D, PDIA3, STARD13, FYN, MLF2, CAPN13, RUNDC3A, ARSG, SLU7, PSMB8, ACTB, ZNF177, NPY1R, EXD3, NPAS3, FNDC11, FYTTD1, AEBP2, COMT, ACTG2, SAE1, CEP126, KLHL26, TCFL5, PIK3R6, ALDH1A3, ANKFY1, SLC26A1, DCAF12L2, TIMM8A, BRD2, STMN1, PC, PLA2G12A, MLPH, KNDC1, KDM3A, TMEM86A, ACADSB, LPGAT1, NPFFR2, GAST, TAL1, ZNF516, HBP1, MAP1A, MTMR3, PDGFRL, GATB, WBP1L, F12, TMBIM6, FXYD5, SLC49A3, MYO10, CACNB2, PTGR2, IL16, CDK6, LRRFIP1, MEPCE, DDX39A, GINS2, FRG1, TIMM8B, CSMD2, EZR, SERGEF, AGPAT3, GSE1, PCGF3, OSCP1, MBD3, SLC25A40, FAM47A, KCNK9, MAFB, MARCKSL1, LIPG, ENG, UXS1, RAD21L1, CD8A, STK32B, MAML3, NEURL1B, UPP1, DNAJC10, SLC25A51, TLE6, CAMK2B, SLC29A2, TRIO, KCNQ5, MLLT10, AEBP1, COQ8B, MNS1, EPB41L5, PIEZO2, RIMS2, SLCO3A1, ING2, KALRN, CRLF1, MAPK8IP1, FBXO33, SLC35F1, RBL1, FBXO34, WASF3, BRPF1, CAMK2A, RALBP1, NUP85, FLNA, MBD1, ARFGEF3, LRATD1, OSMR, IQSEC1, BAG6, PCYOX1, SF1, NMNAT2, GGTA1, TEC, STN1, SCOC, RSAD2, OR1E1, OPCML, PCNX3, GRB10, BANP, C11orf58, PLEKHH1, PILRA, SDK1, RORA, BCL2L11, ATXN3, SLC6A20, FAM3A, WNK4, TMEM151B, SPSB2, NLGN4Y, ZNF765, NIBAN1, SNTG2, S100A5, PPP1R12C, SH3TC1, WNT3, EXOSC9, DAXX, KCNJ4, FAM163A, JAM2, GDNF, SMARCE1, SIGIRR, REXO1, TECPR1, COQ2, FBXO11, ABRA, ZBTB47, SLC25A33, RALYL, PNPLA8, BACE2, CEP350, ANKMY1, SPAG1, NNT, SHFL, KLHDC8A, FAM120B, RCC2, COL4A2, DOC2A, C1orf159, COQ3, UBR1, MIER1, CHLSN, UGT1A5, YAF2, CORO1B, CARS2, TSEN54, RCAN2, SEMA4B, NLGN1, SOX30, TM9SF1, ADCY10, JAG1, ANKRD36, DUSP5, CCDC6, TMED10, CCDC124, TLE3, ENTPD6, OSTC, DLK1, DCAF8L2, TSPAN17, MAP2, MRPS17, MCEE, ARID4A, MIDEAS, PDE4D, GALNT9, CDC34, ASIC2, OR5A2, NEO1, JAKMIP1, REX1BD, KLK1, PRX, WWTR1, VSIG8, MAEA, ICMT, TSC22D2, ADAM29, H2BC15, MAPK8IP2, WIZ, CRHR1, MYL6B, MBNL1, DCAF4, CABYR, CFAP20DC, MED17, ZCCHC12, BRI3, CDC42BPB, TMA16, SLC28A2, DNAJB1, TASP1, SMIM29, ZNRF1, DLX5, ARRB2, ZFHX3, EMSY, MSL1, WDR6, ABR, KCNIP3, RPTOR, CYP20A1, ZNF397, AKAP6, OR10G3, ZBTB33, NSD2, SAP30BP, ARHGAP17, AMBN, ARB2A, C20orf96, DENND3, PRRC2A, PAGR1, TNRC6C, CYSTM1, GATAD2A, C11orf24, SULT6B1, BICDL1, MYB, ISLR2, AGPAT1, DR1, FGF8, ST3GAL1, TIGD6, URGCP, FAM184A, CD276, HLA-DMA, WDR26, FAM76A, TMEM87B, BMF, CLEC2L, CCND1, THTPA, FADD, HMGB1, RCVRN, BDH1, ITPK1, TGFBR3, GABARAPL2, PEX26, TLL2, KNTC1, LRIG2, SCAMP3, MICB, ATG2A, CFL2, PGRMC2, RBFOX3, IL18RAP, DST, SMURF1, CEP15, ADCK5, LOXHD1, ADNP, RAB28, PPP4R4, DDTL, CSRNP2, SLC43A3, CEP97, UBAP2, CYP1B1, CXorf58, PROCA1, PRKAG2, VMP1, GORASP1, ASB7, VARS1, B3GALT4, THAP4, SLC38A3, RPS6, ADAM30, ADGRL2, BTN1A1, ALKAL1, ANKRD28, SLC39A8, IMPDH1, EIF2B2, PDRG1, ANGEL2, GRIP2, DAO, TTC7B, SCUBE2, RIC8B, LMTK1, GALNT7, ZHX1, CPLANE1, TMOD3, CEBPZ, CGREF1, GAD1, C6orf132, DLX3, RALGDS, GOLM2, WDR37, UPF1, JRKL, ZNF639, HOXD8, FXYD4, PRDM8, GMIP, WIPF1, NHERF1, ABTB3, HM13, CDKN1C, SHANK2, PLCG2, SELENOV, TLCD5, SCRT1, ZC3H14, SLC9A3, LHPP, GSTO2, HCFC1, RAD50, CD48, FAF1, BABAM2, XKR6, MPST, WDCP, VWF, IPO9, CD7, BAIAP2, PET117, SLC6A8, HSPBAP1, SCNN1A, TRERF1, RNF214, IL1R2, PLAGL2, DPPA3, CUX1, TESC, PURA, SLC29A1, ZMIZ1, HMCN1, SMAD5, ZDHHC9, H2AC19, DDX52, ADGRA1, CCDC62, EHD2, CAVIN3, HES7, CCDC122, PMS2, RB1, ATP9A, ECHDC2, MXD3, TSNAXIP1, CTSZ, TCP11L1, APBB3, MYRIP, RSL24D1, DOCK6, POU2F2, MMP27, FRAT1, GUSB, LHX6, ALX4, PARP6, ISY1, HNRNPF, VMAC, MYOT, MYT1L, DHPS, HMGA2, BCAS3, MMD2, NCAPH, CDHR5, CEBPA, DCLRE1C, GEM, ZNF20, DNAH17, MAGED2, TSPAN4, BRSK2, FOXJ2, ADAP1, ZNF554, CAMTA1, CHRM2, JADE1, UHRF1, POLE, PPP4R3A, TMEM248, WNT8B, OTOF, ANO1, ATP8B2, RRAGD, NAP1L5, SLC36A4, PDK2, CYFIP1, LZTS2, IVNS1ABP, MAP3K14, UCHL3, TRAPPC9, ZNF514, TSPAN3, MMP12, CFAP74, CISH, LDLRAP1, CCNE2, NUB1, CAPRIN1, RNPC3, CCDC30, MAFK, RCBTB1, SUPT6H, NOP53, RNASE4, BPIFB2, EDAR, CHCT1, KLHL40, GPRIN1, NSUN5, RHBDD1, DHX36, SPG7, SNRPD1, PLXNA2, NCOR2, GBX1, GSTP1, WDR82, CLVS1, MRPL11, GPR176, CDC123, LPAR6, FAM53B, MEGF6, STOML2, ZP2, CASZ1, USP2, PRPF39, HNRNPA1, SAR1A, ARHGAP31, EIF4G1, DDB1, ZNF239, HOXB7, CBX7, TNFRSF10B, SCRT2, PROM1, STK10, DDX42, PRDM2, PRR5, ZC3H13, CAVIN1, STRA8, CLCN5, TGFA, SCLY, GPANK1, TAFA5, CTNND2, AGAP1, PATJ, LYPD6, ZFYVE16, HMX3, FRAS1, POLR3D, TEDC1, LIPC, PAFAH1B3, CCDC85A, JDP2, LMTK2, PTDSS2, MB21D2, PLAGL1, CHD7, PRKCZ, SETD4, SFT2D2, HIVEP1, SFXN1, RNF113A, CRYGD, ERBB4, C17orf75, NEU1, ERCC3, ANKRD53, LONP2, ATP10A, SGCE, DAB2IP, GCKR, ZNF33B, ZFPL1, FBXL18, ZNF296, ZNHIT2, USP7, STRN4, GPRASP2, DHX9, ZKSCAN7, PCDHGA4, DLGAP4, FOXN4, COX5A, ABCC1, PRDM1, AFP, BPIFA1, AHSP, VSIG10, NAGLU, MRPL22, PHF1, CFAP46, DEAF1, CMIP, HPCAL1, SRP19, HMGA1, AIPL1, ACSF3, SPC25, ANKRD49, MTMR8, OSBPL7, FOSB, TRAFD1, ZNF493, GLT1D1, ARHGAP32, H1-0, IDH3A, ARPC2, LY86, UFSP2, GOLIM4, SAMD4A, ANKS1B, OTUD5, PYY, ECHDC3, FSCN1, SLCO4C1, SEH1L, MSH6, IL20, TRAPPC10, AFG3L2, ITPR2, EFNA5, LTBP3, NKIRAS2, CD209, PGM3, KANSL1L, HDAC9, RNF10, VPS53, ELMO2, CAST, SENP2, ZNF174, SNU13, SEPHS1, CXCR2, KCTD7, NPLOC4, POLR2D, HCN4, FLT4, PCBP1, TIGD1, NT5C2, LIMCH1, CPT2, ZEB1, ALDH1L2, UNG, CSNK2A1, PWWP2B, SLAIN1, ANKRD42, SETD3, HES1, CCL11, DIP2C, SH3BP5L, OPN3, ARHGDIA, HOPX, ZDHHC7, PALLD, MACIR, POMZP3, ARL15, TPM1, PLEKHG4, MAGED1, ZNF419, BSCL2, GPLD1, ASAP2, FMN1, DYNC2I1, NAALADL2, NHS, NOL11, RPS7, ZNF57, TAF4, MCC, PRDM16, ETV6, VPS52, ZNF555, MAD1L1, ESRRG, SND1, PAX5, SLC35G6, EGFLAM, MMS22L, NAAA, PANX2, ATP8B4, KCNN1, CEACAM4, SUGCT, MAP2K1, VAT1, POU2F1, CAMSAP1, COL4A1, DLGAP2, BEAN1, RPS5, PFKP, AMIGO3, LYPD6B, RGS6, AGGF1, LARP4, RFC1, ZP3, MSTO1, SLC8A1, CMC1, ERICH1, FGD1, PHACTR4, FLRT2, KRT18, ABHD14B, ADGRB1, QTGAL, PNMT, SEMA4C, DEFB126, DDX20, PPP2R5C, UBE2I, GINM1, CDCA3, IKBKE, PDK3, SPEN, MCF2L, USP51, TSPYL5, LIN54, PDE4A, CLRN3, TSTD1, GPT, CYYR1, ZBTB40, PRPF6, ADAM8, PPP2R5D, SEMA5B, CRTC1, PPIL2, ZBTB22, CHCHD1, H3-5, FBXO4, POP1, BLVRB, SYNGAP1, CSNK1G3, OSGEPL1, NUDT6, TAF10, DNTT, RAB19, PGBD2, NUCKS1, GAR1, EPB41, CDK4, SHKBP1, NME3, GNG4, PITPNA, MEST, ZNF124, VWCE, ANO2, LRRC8B, MSC, TOX2, AMZ1, KCNG1, PBX2, ACVRL1, VAX2, GSPT1, KLHL9, CEP83, MUC2, SAP130, TRIM2, HECW2, C1orf94, TRIM7, FLCN, NCDN, XRCC3, EPB41L4A, CDC42BPG, HNRNPM, HDAC4, MTOR, ALOX12, FIZ1, L3MBTL1, TUBA1C, ZMYND8, LCT, HNRNPK
